Source: Rummagene, which extracts columns of genes from supplementary tables. Genes are given as human symbols even where the study used another organism, and not in the table's order.

Genes (5): CDCA8, JPT1, SSRP1, KIF4A, CDCA3
Column: fgene-13-879299.nxml--Gene; fgene-13-879299.nxml--Ensemble_ID
Caption: association with prognostic outcomes in HCC patients, and SSRP1 had the greatest weight coefficient (**Table 3**)  The detailed results from multivariate COX survival analysis of the selected prognostic mRNAsENSG00000189159ENSG00000090889ENSG00000111665ENSG00000134690ENSG00000149136

Paper: PMC9110819
